Paper: PMC10251726
Gene lists read by software from the paper's tables and supplementary files (Rummagene). Names were converted to human gene symbols, whatever the organism studied; row order is not kept.

Column: main.pdf-56-HU
Genes (7): BCAM CALR DKK1 F2 LTA MCAT SI
